Paper: PMC7183125
Source: Rummagene, which extracts columns of genes from supplementary tables. Genes are given as human symbols even where the study used another organism, and not in the table's order.

Column: 13023_2020_Article_1349.nxml--Unnamed_1
Caption: meeting of experts from a single centre. The diagnostic suggestions are specified in Table **2**  Diagnostic suggestions for the ERN ITHACA CPMS submitted cases (a) Syndromic groups and (b) distinct syndromes. For a few cases there were several suggestionsGeneIGF1GLADHCR7FGD1ALDH18A1GFERSOX2STAT3PHF6BRWD3CNTNAP1CHD7RAD21SCN1APIGWRECQL4FGFR3, FGF10, FGFR2GJA1STRA6TUBBMAPRE2KMT2D22q11.2del (TBX1)PIK3CAFGFR1, FGFR2ZMPSTE24, LMNAUnknownABCC9TCF4IQSEC2
Genes (25): ABCC9, ALDH18A1, BRWD3, CHD7, CNTNAP1, DHCR7, FGD1, GFER, GJA1, GLA, IGF1, IQSEC2, KMT2D, MAPRE2, PHF6, PIGW, PIK3CA, RAD21, RECQL4, SCN1A, SOX2, STAT3, STRA6, TCF4, TUBB
